Source: Rummagene, which extracts columns of genes from supplementary tables. Genes are given as human symbols even where the study used another organism, and not in the table's order.

Genes (45): BMP6 CCND3 CDH5 CLDN22 CRADD CTNNA3 DEFB1 DLL4 DVL2 EPHA2 EPHA8 EPHB3 EZH1 F11R FOXA2 FOXO1 FOXO3 FZD6 HES6 HOXD8 IL12B ITGA6 ITGAL ITGB1 KLF7 LAMA1 MAML3 MAP3K2 MUC1 MUC3A PDX1 PPM1F PTK2 RORA RUNX1 SOCS1 SOX2 STK17A STK3 TCF7L2 THBS1 TLR9 TNFRSF25 VSIG1 WNT10A
Column: pone.0060122.pdf-2-Symbol

Genes (11): CDH5 CDX2 CLDN22 CNTN1 CTNNA3 GATA6 INVS LRP5 LRRFIP2 TGFB3 ZBTB33
Column: pone.0060122.pdf-3-Symbol

Genes (5): DKK3 EPHA6 NOD1 RNF138 USP34
Column: pone.0060122.pdf-4-Symbol

Paper: PMC3621888
